Paper: PMC11697724
Gene lists read by software from the paper's tables and supplementary files (Rummagene). Names were converted to human gene symbols, whatever the organism studied; row order is not kept.

Column: 12885_2024_Article_13374.nxml-Table_1-Name
Genes (5): GFPT2, HAAO, SAT2, P4HA1, GAPDH
